Gene lists read by software from the paper's tables and supplementary files (Rummagene). Names were converted to human gene symbols, whatever the organism studied; row order is not kept.

Genes (19): ATPAF2, BAX, BCAT1, BCL2, BCS1L, COX5A, FIS1, GAPDH, GPX7, HMOX1, HPRT1, IFIH1, MFN1, MT-ND1, NFE2L2, OPA1, RIGI, SDHA, TFAM
Column: CTM2-12-e931-s003.doc-0-Supplementary_table_1_List_of_RT-qPCR_primers
Caption: genes, 31 using HPRT mRNA as internal control. Primer sequences are listed in Table **S1**  Table S1. List of RT‐qPCR primers  Click here for additional data file

Paper: PMC9288839
